Source: Rummagene, which extracts columns of genes from supplementary tables. Genes are given as human symbols even where the study used another organism, and not in the table's order.

Genes (17): APOA4, ARHGDIG, CGN, DDX43, DEPDC5, F7, F8, HBQ1, HBZ, LILRA4, LILRB4, LILRB5, RPS9, SERPINB7, SLC22A4, SYT8, UGT1A8
Column: 1471-2105-12-274.nxml--Gene_symbol
Caption: 20 genes were identified as positively selected genes (PSGs). These genes, shown in Table **3**  List of positively selected genes that intersect DivE's predicted accelerated regionsSERPINB7SLC22A4UGT1A8LILRA4APOA4HBQ1F7C21orf13(LCA5L)CGNLILRB4AC006985.5(HEATR7B1)ARHGDIGF8SYT8C22orf30 (PRR14L)HBZLILRB5DEPDC5RPS9DDX43

Paper: PMC3143108
